Paper: PMC10799482
Source: Rummagene, which extracts columns of genes from supplementary tables. Genes are given as human symbols even where the study used another organism, and not in the table's order.

Column: 13046_2024_2955_MOESM1_ESM.docx-0-gene_id; 13046_2024_2955_MOESM1_ESM.docx-0-gene__name
Genes (12): FOXM1, CENPA, BUB1B, CKAP2L, MMP11, TOP2A, TACC3, MCM2, LMNB1, CST1, CST4, MKI67

Column: 13046_2024_2955_MOESM1_ESM.docx-1-gene_id; 13046_2024_2955_MOESM1_ESM.docx-1-gene__name
Genes (69): KRT14, ADAMTS9, IL33, C1S, JAM3, COXFA4L3, COL6A1, PRSS8, DTNA, TMTC1, LAMA2, EDNRB, GPX3, PID1, RBM24, COL14A1, FABP4, FOXF1, TCEAL1, FGL2, STEAP4, PDGFRA, DCN, CTSV, ZEB2, APOD, HAND2, GALNT15, LAMC3, NEGR1, RGS5, GNAL, CD69, EDNRA, PDE1C, A2M, FGF7, SDC2, S100A14, RERG, PCDH18, PDLIM3, ITIH5, TMEM100, ANK2, CCN5, PRAC1, GYPC, MAD2L1, KRT16, ZNF667, CNTN1, CHI3L1, POPDC1, ADH1B, IL6, PEG3, UBE2T, CNRIP1, TSC22D3, SFRP1, TWIST2, ULBP2, FBLN5, COL6A2, SFRP2, CPED1, MASP1, VSTM4

Column: 13046_2024_2955_MOESM2_ESM.xlsx-Cocultured_NKvsNK_deg_up-gene_id
Genes (1016): CFAP69, CBARP, SATB2, CARMIL1, UACA, DUSP3, USP43, NUDT12, NCR3LG1, CTSV, GADD45B, PRKCG, H2AC11, FAM43A, CYP26B1, NHSL3, AGO2, INSR, EGR2, EDN1, IBA57, TERT, NPHS1, SIAH2, COL4A1, KCNH4, ITGA5, DBN1, CDK14, RIN1, ASPNAT, ETV4, WNT5B, JUNB, MPZL3, DLX2, MAPT, LGR4, MAK, TNFAIP2, TUSC3, LRP5, MPDZ, TSPAN9, GTF2IRD1, EPHB2, PRSS12, LTBP2, AMOT, CHN1, SOX12, SASH1, SEPTIN10, PRKAA2, TESK1, FNBP1L, CPNE7, CARD10, DNAAF3, KIF7, TBC1D16, DYNLT4, TBC1D9, CHST7, FBXO2, KLF4, MB, TTC21A, DUSP5, H3C13, NHERF2, IGSF10, RASL11A, SPATA2L, BCOR, CCL3L3, RNF182, GCNT1, PAX8, SLC30A1, PTGS2, TSPAN1, ARHGEF16, BCHE, ITGB8, KIFC3, EPOP, NAB2, EFNB2, COL7A1, CCL4, THBD, MAPRE2, IGFN1, PLPP2, TINAGL1, TRIM36, LAMB3, FOSL1, UGT8, ZBED2, ID1, AXL, SLC35E4, MYEOV, CCL1, NEBL, LIPC, SNX7, SH3RF1, SLC16A2, PDGFA, LMNA, P3H3, ARHGAP29, ATP1B1, SKI, KCTD12, LRP12, ZFP69B, CCL20, NAV3, SDC4, RBPMS, GRB7, THSD4, MLF1, CLDN4, PMEPA1, C1orf115, PLXNA1, SPRY2, CHSY3, PALM, ACP4, ETNK2, SLA, FOXL1, SMN1, SPAG4, IL13RA1, ARHGEF28, PRNP, B4GALNT4, PDE10A, MFAP3L, PLK3, SGCE, CITED4, PLXNB2, MT2A, AHNAK2, CEP170B, PHLDA1, CD83, CST1, INHBA, FBXO30, KIAA1549L, SERTAD1, ITGA10, CAV1, CXCL8, YPEL2, PLPPR3, PNCK, SLC7A5, UCP3, ENPP1, GIT1, HES4, MYC, ATP6V0A4, ERBB3, SLC4A3, CARMIL3, CDC42BPB, SCX, H2BC8, HID1, SH2B3, GFPT2, BOK, VSTM1, PADI3, H2AC14, EVPL, FOXP4, RAB3B, WWTR1, CLCF1, CACNG7, KIF13A, RILP, EPHA2, CEBPB, BHLHE41, WDFY3, FASLG, DDN, PXDN, PTK2, PLCD3, SPATA6, MMP17, TPM2, AFAP1, ITGB5, NDST1, ITGB6, RPS6KA6, GLIS3, BICDL2, DUSP1, DACH1, DENND5B, IL1R1, SIM2, H1-4, LRATD2, SIGLEC15, EFNA1, CKAP4, BNC1, FOS, PLEKHA7, POU2AF1, LSR, CNTNAP3, CLMN, CDH2, FERMT2, ETS2, VCAN, ZNF711, PCDH7, P2RX5, RGS17, ADAMTS6, RIMKLB, ALDH1A3, CCR4, SHANK2, TNF, BASP1, GLIS2, PPP1R26, NIPAL4, YAP1, HRH1, HES7, MRC2, TMEM67, ADM, ITGA6, CXADR, PDGFC, RARA, GPRC5B, DUSP18, STC1, HES6, P2RY11, METRNL, KBTBD8, PRKD1, AKAP12, ENC1, NR4A3, SIRPA, IFNGR2, SKIL, SLIT2, SYDE1, LDLRAD4, DOCK1, CD163L1, CTDP1, ERRFI1, NFAT5, SDC1, RAP1GAP, IL1A, TANC2, SH3PXD2B, RHBDF1, AP1M2, EGFL7, SLC8A1, PIM3, KCNMA1, NEDD4L, LTBP4, SLC6A8, CAP2, SCML4, SPAG9, PEG10, PRR36, GPR39, CELSR1, PTPN14, EHD4, BAIAP3, CPNE2, PRRX2, AXIN1, SOCS1, TLCD4, ZC3H12C, FAM114A1, CAPN5, PLS3, ARSJ, ITGBL1, ARFGEF3, ETV1, DAB2, LY6K, GPSM1, PRR7, BAHCC1, KRT7, LOC102724428, PTPRH, H3C11, ADAMTS5, FZD4, CXCL1, FBXO17, TAGAP, HCN2, NECTIN2, EGR3, MOK, MET, FAM186B, TRIM72, LRP6, EXPH5, TUBB4A, DSEL, OSR2, CTSL, OSCAR, DSC2, ASPH, DISP2, MME, PPP1R15A, H2BC17, KCNJ16, ABCC3, CDKN1C, TOB1, STX1A, STC2, MAMDC2, LDLRAD3, RAI14, ROBO1, SAXO3, CD109, CXCL2, UGCG, RAB3GAP1, IFIT3, XCL2, PTPN13, NHS, IGF2BP1, PLK2, WNT9A, LRRN4, KLF9, ELOVL7, CSRNP1, TNNT1, NID1, SOCS3, SMAD7, VWA5B2, NR4A1, PDGFB, MEX3B, MYO10, OBSL1, MID1, DLL1, MTSS2, TLE1, COL18A1, CD82, CADM4, QPCT, APOE, MYOF, HAP1, H3C7, BMP6, SPINT2, ELFN2, TENM3, ADORA2B, FBLIM1, IGSF3, DUSP8, PER2, FLNB, TNFRSF9, TEAD1, TSKU, OSGIN1, DNM1, ARHGEF17, PLPP3, MITF, DNAH5, NCKAP5L, CCND1, APP, IGF2BP3, GULP1, GNG11, WWC2, RAB31, NR2F2, LAMC2, SAMD5, EPS8, PPP1R9A, MMP16, IRX5, MAFF, NRP1, IFNG, NUAK2, TFPI, PAWR, RAPGEF3, EPB41L1, PTPRF, IFFO2, ARHGAP23, ID3, TRPM4, MAGI1, RAB26, FGF5, TSPAN6, TBC1D8, ZNF853, KRT86, PDCD1, HIC1, HECTD2, SHOX2, PACSIN3, HES1, TMC5, FAT4, ITGA11, LAX1, NME4, ZFHX4, NMU, ARHGEF40, MFSD2A, ZSWIM6, TM4SF18, CMBL, IL6ST, LAMA5, P3H2, GFOD1, PLEKHH3, ARHGEF10L, TEX14, DCDC2, FZD8, NOG, CCNO, ADAMTS7, GPR161, PLEKHN1, DKK3, TNFSF14, SNX33, NCKAP1, RASAL2, IGFBP6, EVA1A, NUMBL, TUBB3, RILPL2, ALOXE3, MST1R, CCR7, NXPH4, DOCK4, COL6A5, KCNA1, PTPRK, LRP1, ZEB2, NOCT, DSP, PRR16, SRPX, HIVEP3, KRT18, GCNT2, PFKFB3, CDCP1, ITPRIPL2, ADCY6, CRIP2, DOCK6, LOXL2, ZFP36L1, MPP2, DNAI4, ANKRD50, GNAI1, KRTAP2-3, LAMB2, JAG1, PHLDA2, GNA11, SH3BP4, NTN4, PRTG, DDAH1, CGN, WLS, NFATC1, CLDN1, SPRY4, H2BC26, EPS8L2, ICAM5, KIF26B, KDM5B, PLAU, SOX30, BAIAP2, NRARP, SEMA3C, TFPI2, FBLN1, ETV5, BOLA2B, LAMC1, ARHGEF5, BTBD19, CDS1, AREG, MACROD2, FAM184A, CNN3, EMP1, ING1, MYPN, CRTAM, GAS6, SAMD4A, PROSER2, IL13, ANTXR1, ICAM1, ADPRHL1, IER3, KIRREL1, ANKRD42, DLC1, NPNT, DLX1, S100A16, SFN, GPR35, FZD7, MEGF6, SACK1G, BEX3, SBF2, PMAIP1, CNTNAP3C, TRNP1, TMPRSS6, RGS20, TIMP2, CDR2L, CAV2, CRY1, MAPK8IP1, PLBD1, H2AC12, RRAS, BICC1, ENAH, RORC, PCLO, OCLN, TFAP2A, GNG12, KRT80, NBEA, MYH10, BACH2, EDARADD, MAP1B, IRS2, HOOK1, LAMA2, KDM6B, CORO2B, TRIML2, DRC4, FGFR4, PPP1R13L, TJP1, AGAP1, GPRC5A, TNFSF9, UQCC4, CCL2, S100A2, CTTN, CYP27C1, CASKIN2, COL6A1, RHOD, STMN3, COBLL1, TIAM2, RHPN1, HIVEP2, KISS1, FRMD6, MARCKS, LAMB1, KREMEN1, SLC30A3, EFNB3, SOX4, IL17RD, OSMR, SOWAHC, MAST1, NLGN2, FOXC2, VDR, SOX9, HPCAL4, GLI3, COL27A1, RASGEF1B, TPBG, MDK, USP27X, FAM171A2, CAMKK1, MALL, SHC4, FOXD1, TDRP, GPR183, SCML1, CSF1, VWDE, NNMT, MSRB3, SAMD10, CADPS2, OSBPL1A, SVIL, AJUBA, FZD1, CXCL16, EFNA5, IL1RN, SMOX, ATF3, ASAP2, FZD2, DUSP2, SMARCA1, DCBLD2, PRRG1, CUEDC1, THBS1, SPDYE12, RALGPS2, WWC1, MYADM, PSG4, GALNT14, CCDC40, GADD45G, ID4, RIN2, MICALL2, EMP2, TEAD4, ADAMTS15, ANGPTL4, NXN, DBNDD1, SH2D5, CTXN1, FMNL2, ALS2CL, SOX18, SYT12, ACVR1B, GPR176, HMGA2, MSC, TSC22D3, CYP1B1, LPAR1, GSDME, H3C1, CEBPA, AIF1L, WDR72, HAS3, DDR1, IL6, PANX2, SERPINE1, DSG2, EVI5, KCNK5, CTIF, ITGB4, TGFA, TRAF1, OSBPL10, CFD, CAVIN1, NCKAP5, EPHB4, TMEM54, PARD3, KLHL29, RXRA, WNT7B, MPP3, SHB, RHOB, SPSB1, CD200, SLC44A5, ADAMTS9, PHF21B, ARC, MID2, IL1RAP, FGD4, NR4A2, BMF, PPAN, TUFT1, NT5E, LARP6, KIAA1549, GADD45A, TGIF1, GPX8, WASF1, PRICKLE1, TMEM88, PTK7, ABTB2, WHRN, CASKIN1, DNAJB13, LRRC8B, CCN1, APLP1, CHSY1, GJC1, PLAT, TOM1L1, FHOD3, COL12A1, KISS1R, AOX1, B3GNT5, GDF15, SEMA6B, FOSB, PLEKHA1, SPRED1, HIP1R, EGR4, C5orf52, RAB40B, H2BC18, EGR1, EGFR, BACH1, PHLDB1, BRSK2, CCDC9B, DIXDC1, PADI1, PLXNB1, UBXN10, MEX3A, TAGLN3, TCF7, TUBB2A, DUSP4, BEND7, ZC3H12A, KRT8, SPHK1, EMX1, ZBTB32, PTPRU, IQCJ-SCHIP1, TM4SF1, XIRP1, ZBTB18, MOCS1, PERM1, FAM20C, NFIB, SDC3, SHANK3, NFKBID, NRIP3, RNF19A, CCN2, CXCL3, GABRG2, NQO1, UNC13B, REL, TGM5, MIPOL1, RAPH1, TYRO3, FAT1, RAB38, AGRN, FHL2, EDIL3, PADI2, PLEC, ADGRB2, IER5L, CYP27B1, RGMB, PICK1, NAV2, KANK2, NEGR1, GATA6, SNX9, ALDH7A1, SHTN1, GPRIN1, WTIP, KIF17, ANXA3, MATCAP2, JUP, STEAP3, PTX3, KIF12, CIB2, CMTM4, KCNF1, PTGR1, LZTS3, TNFRSF10D, PLCB4, RRAD, FGF22, SGMS2, SLC29A4, ZFPM2, ITGB3, SPNS2, TGFB2, CNOT12, ARHGAP39, CYTH3, RND3, SGK1, NRG1, TNS3, BCAR3, VSTM4, MMP1, LPCAT2, ADGRG6, KLF10, OPHN1, ANXA8, AMH, FIGN, CSF2, H4C3, TMC7, NR2F6, N4BP3, PRAG1, CDC42BPA, SECTM1, PRSS23, CREB5, PSG9, PKP2, XCL1, TFAP2C, OTUB2, RIPK4, FOSL2, TRIB1, SMO, MNX1, TPM1, IFITM10, GEM, BCL2A1, NRP2, MTARC2, CNTNAP3B, FGD6, NAMPT, KRT15, PFN2, PLCXD2, AMOTL2, PPIC, TANC1, GJA1, SNPH, MTCL1, GNG13, NPAS2, F2RL3, MRPL46, LRP4, RGS16, FJX1, STARD13, ECE1, FSTL1, FKBP10, PTPRS, PLOD2, TGM2, ADGRV1, HSPA4L, AQP3, SYDE2, IRX3, ROR1, DPYSL3, LRFN4, DMKN, IGFBP4, SNAI1, NPTX1, TMEM47, PARVA, TINAG, MARK1, SEMA4A, TACC2, GABBR1, RASEF, COL4A5, CYP19A1, PLEKHG5, KRTAP2-4, IL2RA, COL4A2, SRGAP1, CALD1, CHST3, IFT43, LHFPL2, S1PR3, CHST15, NRG2, PPFIBP1, CAMSAP2, COL17A1, COL6A2, TP53INP2, COL13A1, CDC42EP1, SLC45A3, RBFOX2, KHDRBS3, PPM1H, CCBE1, NCS1, WSCD1, GRB14, IL3, TNFRSF21, SEMA7A, JUN, IL31RA, HSPG2, PSD3, IL6R, AHRR, PPL

Column: 13046_2024_2955_MOESM2_ESM.xlsx-Cocultured_NKvsNK_deg_up-gene_name
Genes (1015): RBPMS, IL1RN, TGM5, CCNO, AHRR, IGF2BP1, RIPK4, GIT1, MALL, ETV4, LDLRAD4, RIMKLB, PXDN, ATP6V0A4, NRG2, TENM3, ANXA8, LTBP4, IFFO2, HAS3, SMN1, WDFY3, FZD2, B4GALNT4, SMARCA1, TRIML2, EVPL, NHSL3, NPTX1, MIPOL1, TRPM4, PLEKHA1, WHRN, SPATA6, MPP3, CEBPA, H2BC18, FAM114A1, PACSIN3, FOXC2, PPL, NRIP3, COBLL1, RASEF, BMP6, DDN, CORO2B, AGO2, PER2, ARHGAP29, MME, PTPRF, ROR1, TMEM47, TBC1D8, HSPG2, DBNDD1, PDGFA, TMC5, PNCK, EHD4, GPR39, NAB2, PPP1R15A, TUBB3, C5orf52, SPAG4, ARC, ITGA10, H3C2, FHOD3, TRIM36, CEBPB, TBC1D9, GLIS2, NEGR1, ITGA5, CAMKK1, MSC, EPS8L2, NFKBID, CITED4, LAMC2, CYP19A1, B3GNT5, NPAS2, AJUBA, MFAP3L, CAV2, SLC8A1, ATP1B1, POU2AF1, HAP1, WSCD1, ECE1, MEX3A, PRSS23, TPBG, NT5E, PRKD1, KIF17, CTSL, PRKCG, ANGPTL4, DRC4, GPR35, COL13A1, KIF12, VSTM4, KIAA1549L, ETV5, PADI1, THSD4, ARHGEF16, PDGFC, SPAG9, GNAI1, PRAG1, ACVR1B, TOM1L1, AP1M2, H3C13, DNAAF3, RGS20, SOX9, SOX12, ITGB6, SEMA6B, LOXL2, PRR16, DENND5B, KRT18, ASPH, ZEB2, LRFN4, NAMPT, UACA, PAX8, NPNT, ETNK2, CNTNAP3, PLK2, SERPINE1, CCL3L1, DLX1, SCML4, OTUB2, COL4A2, PSD3, TANC2, WLS, CYP27B1, LDLRAD3, TLCD4, DNAJB13, TERT, PAWR, PRRX2, ZC3H12C, CD109, BOLA2B, PARD3, KLF4, EPHB2, UGT8, SOCS3, CYP1B1, ADPRHL1, STC2, HIVEP2, SLC30A1, MNX1, GJC1, FAM184A, PLEC, TP53INP2, WWC2, TM4SF18, MAST1, LRRC8B, DOCK4, KLF9, HIP1R, RND3, PMEPA1, PHLDA1, EGFR, HCN2, RHOD, KCNH4, GULP1, SLIT2, LRP4, CUEDC1, INHBA, NEDD4L, NECTIN2, ARHGAP39, MAP1B, CAVIN1, SCX, GNG11, GPR161, FHL2, RASGEF1B, MATCAP2, COL6A5, PLEKHA7, MYOF, SIGLEC15, PDCD1, IL1A, CALD1, NRP1, HRH1, GFPT2, KCNF1, IGSF3, IFIT3, DACH1, CTIF, RPS6KA6, MYPN, RRAS, DLL1, ERBB3, FERMT2, ICAM5, CNTNAP3C, GRB7, RAB26, GNA11, MACROD2, CSRNP1, PTPN13, ACP4, PLEKHH3, DOCK1, ITGBL1, PHLDB1, SYT12, CDH2, BICC1, TNFSF14, FZD1, PPP1R9A, SOWAHC, CLDN1, H1-4, SOX18, SHANK3, CXADR, LAX1, FAM186B, TFAP2C, HES4, SYDE1, P2RX5, PLCXD2, NR2F6, EDARADD, PLK3, MMP1, ARHGEF10L, PERM1, FAM171A2, STX1A, RORC, GNG13, LY6K, CHSY1, PPAN, SAMD5, IER5L, TCF7, THBS1, REL, SOCS1, TIAM2, EMP2, SLC4A3, TNFAIP2, ELOVL7, COL7A1, KREMEN1, MET, SNX33, TUBB4A, SATB2, CSF1, BTBD19, CACNG7, ASPNAT, TMEM67, NRG1, NPHS1, KIRREL1, TPM1, IRX5, SH3PXD2B, SHTN1, SH3RF1, C1orf115, OBSL1, NUDT12, SPATA2L, SLC35E4, PLXNA1, TSC22D3, SCML1, HOOK1, PTPRH, FBLIM1, BEND7, IL6ST, GTF2IRD1, SLC29A4, TNFRSF10D, MOCS1, STMN3, AGAP1, DNM1, CCND1, MTARC2, GDF15, IBA57, STARD13, PTPRS, KLHL29, PFKFB3, LAMA5, TACC2, CLDN4, SPRY2, AHNAK2, COL6A1, ZFHX4, NDST1, IGSF10, KISS1, AXL, SNAI1, NHS, KDM5B, TNFSF9, CMBL, IL31RA, WWTR1, SHOX2, BAIAP2, LZTS3, ZC3H12A, EGR4, VWDE, CDK14, ARHGEF28, DSG2, DSEL, RXRA, LPCAT2, PRNP, KRT8, PTGR1, DAB2, SASH1, ANKRD50, SEMA3C, H2AC12, DUSP18, NIPAL4, HMGA2, CIB2, DLC1, SHANK2, TEAD1, QPCT, MAPT, MID2, AKAP12, CDC42BPA, CCBE1, CHST15, IL1R1, OSGIN1, FBXO30, BNC1, APLP1, CHSY3, GRB14, NRARP, MARK1, CDC42BPB, TEX14, EGR3, ZSWIM6, WNT9A, CFD, HID1, EPS8, SECTM1, TIMP2, ADCY6, CXCL8, CHN1, IFNGR2, TSPAN6, ZNF711, PLAT, ARHGAP23, FIGN, COL4A5, LMNA, TGM2, CD163L1, PLCB4, FAT4, ZNF853, VWA5B2, SMO, SMOX, PRR36, FASLG, PTPRK, ADAMTS15, FBXO17, APOE, EFNA5, EGR2, PFN2, GADD45A, N4BP3, NBL1, ETV1, NUMBL, TNFRSF9, MST1R, COL6A2, S100A2, FZD4, KRT80, DDR1, SOX30, ZFP69B, SOX4, BICDL2, PLPP2, ARHGEF40, LRP5, AOX1, SLC7A5, MRPL46, CSF2, CXCL16, H3C11, CFAP69, ADAMTS6, ATF3, NR4A3, GPRC5A, SBF2, GFOD1, DKK3, NR4A2, SDC3, GABRG2, DPYSL3, XCL1, KRT15, HPCAL4, MYH10, CXCL1, ARHGEF5, NCKAP5L, CCL2, DNAH5, FGF5, FGD4, CRIP2, IL13, OSR2, TFPI2, CREB5, HES7, GATA6, JAG1, CNOT12, DYNLT4, TUBB2A, TDRP, ALDH1A3, TMEM54, CTXN1, RNF182, EVA1A, PCLO, LRRN4, MAPK8IP1, TNS3, SIAH2, PMAIP1, PLEKHG5, CBARP, TRAF1, PRRG1, MSRB3, RAI14, KIF13A, NFATC1, CADM4, ID4, AQP3, IL6, XCL2, DUSP2, MPZL3, PPIC, GJA1, GAS6, UCP3, VSTM1, KRTAP2-4, STC1, HES1, CDC42EP1, PLXNB2, TTC21A, ANKRD42, FAT1, EPB41L1, DUSP4, FOSL1, TOB1, DOCK6, PRICKLE1, CD82, BCAR3, XIRP1, FOS, LSR, TFPI, EFNB2, NBEA, SACK1G, CHST3, CCL4, ING1, COL27A1, PCDH7, TAGLN3, MTSS2, SH2B3, ZBED2, CPNE2, EFNA1, BAHCC1, TUFT1, ARFGEF3, EMP1, IL6R, RGMB, LAMA2, BASP1, KRTAP2-3, FJX1, CRTAM, UGCG, FOSL2, KCTD12, DUSP5, COL4A1, MID1, SLC30A3, NCKAP1, MPP2, MAK, ERRFI1, ADGRB2, EGR1, GPRIN1, WNT7B, OSCAR, LIPC, NXN, MFSD2A, KCNMA1, HECTD2, IL17RD, ADAMTS7, GSDME, DSP, PTGS2, ARHGEF17, PALM, SPSB1, HES6, ETS2, AXIN1, GNG12, OSMR, FKBP10, RHBDF1, GCNT2, KDM6B, FGFR4, NFAT5, TMEM88, PADI3, MPDZ, CASKIN1, MRC2, WASF1, MAFF, FOXD1, GPRC5B, MYEOV, CEP170B, TSPAN1, CNN3, CHST7, CARMIL3, TLE1, RAB3GAP1, PLPP3, RAB3B, TYRO3, RIN1, NRP2, ANXA3, SGK1, PIM3, LAMB3, MARCKS, KANK2, PRR7, JUN, ITGA11, STEAP3, LRP1, DIXDC1, PTPN14, UBXN10, SNPH, P2RY11, ITGB4, FZD7, NLGN2, MT2A, KLF10, CAP2, RHPN1, GLI3, DMKN, CCDC40, PLCD3, IL3, CTTN, CYTH3, KCNJ16, CDR2L, MYADM, CYP26B1, NOCT, SNX7, FOXL1, H3C7, KHDRBS3, PTPRU, AFAP1, FGF22, SHB, RAPH1, IL2RA, JUP, WTIP, SERTAD1, ROBO1, DCBLD2, BAIAP3, NNMT, VCAN, CADPS2, PRKAA2, CXCL2, BEX3, CARMIL1, CKAP4, KIAA1549, MDK, PTK7, IFITM10, PKP2, FZD8, TESK1, H2AC14, PLXNB1, NAV3, TRNP1, CCN1, SKIL, PPM1H, NCKAP5, RAB31, PDE10A, PICK1, CDCP1, GPSM1, THBD, FNBP1L, F2RL3, AMOT, EMX1, LGR4, OSBPL10, ADORA2B, CST1, MOK, EDIL3, CGN, RHOB, H2BC17, SMAD7, ALOXE3, LAMC1, NR4A1, SKI, RAPGEF3, TNF, SPDYE12, IGF2BP3, CAV1, LAMB1, ADGRV1, H2AC11, ID3, IGFBP4, USP27X, SLC44A5, MTCL1, ADAMTS5, CARD10, SLA, UNC13B, P3H3, FAM20C, SLC6A8, ABCC3, PSG9, IFNG, SEMA7A, ZFPM2, KRT86, CCN2, PLAU, PLS3, FGD6, SEMA4A, COL18A1, TGIF1, ITGB8, OPHN1, LPAR1, SHC4, EPOP, CCR4, H3C1, OCLN, TFAP2A, BCL2A1, S100A16, GALNT14, PRTG, SGCE, MLF1, WWC1, GADD45B, CASKIN2, H2BC26, ARSJ, CMTM4, NMU, RARA, IGFBP6, SGMS2, PROSER2, PPP1R26, RNF19A, DCDC2, AREG, ELFN2, ID1, DUSP8, DSC2, WNT5B, GEM, GPX8, KIF26B, TBC1D16, PTK2, LHFPL2, BCHE, SVIL, EPHB4, TAGAP, PRSS12, GPR183, RIN2, CTSV, BOK, CD200, ALDH7A1, ENAH, SAMD4A, IRX3, SIM2, TJP1, PANX2, NCR3LG1, SPRED1, YPEL2, HIVEP3, CXCL3, SYDE2, KIFC3, LARP6, NAV2, ICAM1, SRGAP1, SLC45A3, H4C3, ADM, PARVA, BMF, BACH1, KRT7, SH2D5, AGRN, COL12A1, LAMB2, USP43, MMP16, SNX9, IL13RA1, UQCC4, VDR, ITPRIPL2, CDS1, FLNB, NXPH4, FBXO2, PPFIBP1, NTN4, AMOTL2, CD83, PLEKHN1, TRIB1, TM4SF1, RALGPS2, TMC7, ALS2CL, EFNB3, METRNL, NR2F2, MYO10, BACH2, RGS17, EPHA2, PLBD1, PTX3, FSTL1, NFIB, SDC1, TGFB2, SRPX, LRP12, NME4, LRP6, KCNA1, PSG4, KCNK5, MAPRE2, SAMD10, ZBTB18, GABBR1, IQCJ-SCHIP1, BCOR, SEPTIN10, SPHK1, TINAG, P3H2, TPM2, SDC4, CLMN, KISS1R, DISP2, PPP1R13L, SH3BP4, CYP27C1, YAP1, MAMDC2, INSR, CCDC9B, CRY1, GADD45G, PHLDA2, DUSP3, CCL20, JUNB, OSBPL1A, IRS2, S1PR3, MEGF6, IGFN1, BHLHE41, IER3, TGFA, NUAK2, TUSC3, NOG, CCL1, TEAD4, DBN1, CAMSAP2, FRMD6, MMP17, RAB38, EXPH5, NID1, RAP1GAP, PLOD2, WDR72, TSKU, CPNE7, GLIS3, ASAP2, AMH, TNNT1, SPNS2, TMPRSS6, MEX3B, MYC, SPRY4, PADI2, MITF, CELSR1, AIF1L, TRIM72, PEG10, ABTB2, PLPPR3, SIRPA, PHF21B, HIC1, MICALL2, ENPP1, FOXP4, LRATD2, ADGRG6, KBTBD8, IFT43, RRAD, GCNT1, NQO1, CNTNAP3B, ZFP36L1, FBLN1, TNFRSF21, GPR176, RILPL2, RGS16, DDAH1, CTDP1, DNAI4, RASL11A, TSPAN9, ZBTB32, EGFL7, RASAL2, TANC1, ENC1, BRSK2, LTBP2, NEBL, CLCF1, ANTXR1, EVI5, IL1RAP, APP, FAM43A, HSPA4L, FMNL2, DUSP1, FOSB, NHERF2, PDGFB, COL17A1, DLX2, RAB40B, NCS1, ITGA6, RILP, SLC16A2, TINAGL1, MB, ADAMTS9, CDKN1C, KIF7, ITGB3, EDN1, CCR7, SPINT2, ITGB5, RBFOX2, MAGI1, SFN, CAPN5

Column: 13046_2024_2955_MOESM3_ESM.xlsx-A_NKvscontrol_deg_down-gene_id
Genes (109): CASP10, ZNF66, CCR8, SYNRG, GSAP, NIPSNAP3B, GIMAP7, SLC25A53, MBLAC2, TBC1D3K, DGKA, IDH1, THEMIS2, LINGO3, ZBP1, ZNF514, EGLN3, PLEKHG3, IFI27, TNR, SNAI3, PIM2, THAP8, MGAT4A, S1PR5, SNURF, TXNIP, GIMAP4, OAS2, IL16, TIPE2, GSDMB, SH2D3C, KLF8, GIMAP1, ZNF862, ARAP3, SLAMF6, TRIL, KLF2, CCDC15, HEMK1, ABCD2, CARD8, BTN3A3, SV2A, PAQR8, C11orf21, GPRIN3, PSRC1, ORAI3, SERPINH1, ERVH48-1, PTGDR, CALHM2, GIMAP6, HEATR9, JAKMIP1, ZNF792, MAST3, ATG4C, NODAL, LRRC63, MTMR4, GPR141, HSH2D, GIMAP2, ZSCAN30, SIGLEC10, NUDT6, TCEANC2, STAC3, NUGGC, APAF1, GIMAP8, RCSD1, SLC22A15, SLC16A13, ARG1, FGD2, NAPB, OSM, AMPH, GP5, KLHDC8B, PVRIG, GYPE, SBSPON, SAMD9L, GALNT12, ST6GAL1, ACKR2, ZNF74, ZMYND10, YPEL3, CX3CR1, ZNF671, PDE7A, ARMCX2, TRMT1L, FOXO4, SHOC1, RIPOR2, DEDD2, DRAXIN, LEAP2, HSPA6, KIAA0040, TMEM204

Column: 13046_2024_2955_MOESM3_ESM.xlsx-A_NKvscontrol_deg_down-gene_name
Genes (110): DGKA, ZNF671, MTMR4, ZNF862, IL16, TBC1D3K, GIMAP8, TRIL, ATG4C, PLEKHG3, SBSPON, ACKR2, SLC22A15, MGAT4A, PVRIG, TCEANC2, DRAXIN, SAMD9L, ZNF66, CARD8, TIPE2, SERPINH1, SYNRG, SLAMF6, GIMAP7, GPR141, GP5, HSH2D, GSAP, THAP8, ORAI3, MAST3, ARG1, GIMAP6, KLF8, NAPB, GIMAP2, C11orf21, LEAP2, ZSCAN30, THEMIS2, OSM, NUDT6, SHOC1, SNURF, NODAL, HEMK1, KIAA0040, HSPA6, LINGO3, SIGLEC10, GALNT12, DEDD2, ARAP3, ERVH48-1, GYPE, PTGDR, APAF1, SH2D3C, KLHDC8B, PAQR8, CCDC15, RIPOR2, CASP10, S1PR5, NIPSNAP3B, ZNF74, SLC25A53, SV2A, ZNF792, GSDMB, KLF2, JAKMIP1, ZBP1, TMEM204, HOMEZ, ZMYND10, BTN3A3, YPEL3, PDE7A, AMPH, SLC16A13, ABCD2, GIMAP4, ZNF514, NUGGC, FGD2, ST6GAL1, RCSD1, GIMAP1, GPRIN3, TRMT1L, LRRC63, PSRC1, ARMCX2, IDH1, STAC3, IFI27, EGLN3, MBLAC2, FOXO4, HEATR9, SNAI3, OAS2, TNR, CALHM2, CCR8, TXNIP, CX3CR1, PIM2
